Paper: PMC5752593
Source: Rummagene, which extracts columns of genes from supplementary tables. Genes are given as human symbols even where the study used another organism, and not in the table's order.

Column: v1.xml-Table_3-Unnamed_0
Genes (24): FLT3 MYC MYBL2 FAS CDK4 CDH11 FGF2 MMP9 MYCL LCK MSH2 FGFR2 CCN2 TEK WEE1 MYCN E2F1 BRCA2 CHEK1 PPARG TIMP3 CDK6 TP53 FGR
